Gene lists read by software from the paper's tables and supplementary files (Rummagene). Names were converted to human gene symbols, whatever the organism studied; row order is not kept.

Genes (5): BRIP1, FANCA, FANCD2, FANCI, FANCM
Column: v1.xml-Table_1-Gene; v1.xml-Table_2-siRNA_treatment

Paper: PMC5006624
